Paper: PMC11350499
Gene lists read by software from the paper's tables and supplementary files (Rummagene). Names were converted to human gene symbols, whatever the organism studied; row order is not kept.

Column: main.nxml-Table_1-Open_targets_candidate_gene
Genes (6): BLK, EOMES, PTPN22, IL2RA, UBE2L3, PLCL1

Column: mmc2.xlsx-S5-Unnamed_4
Genes (8): BLK, IRF5, PLCL1, RIMBP3C, GARIN3, RSBN1, IL2RA, CMC1

Column: mmc2.xlsx-S5-Unnamed_20
Genes (11): TNPO3, PLCL1, BLK, IRF5, GARIN3, PHTF1, RSBN1, CMC1, FAM167A, YDJC, IL2RA
